Paper: PMC6367716 (part 14 of 23)
Gene lists read by software from the paper's tables and supplementary files (Rummagene). Names were converted to human gene symbols, whatever the organism studied; row order is not kept.

Column: NIHMS1516330-supplement-8.xlsx-FvP_-_follicular-Unnamed_0
Caption: anatomic sites, utilizing differential gene expression analysis (Figure 5; Experimental Procedures; Tables S5 and **S6**)
Genes (1088): AADAC, AADACL2, ABHD17B, ABRACL, ACAD9, ACADVL, ACSBG1, ACSL1, ACSL3, ACTB, ACTN1, ACTR10, ACTR3, ACTR6, ADAMTS4, ADK, AHR, AIF1L, AKAP1, AKR1B1, AKR1B10, AKR1C2, ALCAM, ALDH3A2, ALDH9A1, ALDOA, ALOX15B, ANAPC13, ANAPC16, ANKHD1, ANP32B, ANXA2, ANXA7, AOPEP, APIP, APOL6, APPL1, AQP3, ARAP2, AREG, ARF4, ARFGEF1, ARGLU1, ARHGEF12, ARID1A, ARID5B, ARL5A, ARL6IP5, ARL6IP6, ARLN, ARPC1B, ARPC5, ASAH1, ASH1L, ASPH, ATAD2B, ATF3, ATF4, ATL2, ATM, ATOX1, ATP1B1, ATP5F1E, ATP5ME, ATP5MF, ATP5MG, ATP5MJ, ATP5MK, ATP5PD, ATP6AP2, ATXN2, ATXN7L3B, B2M, B3GNT2, BAG5, BBLN, BBOX1, BBX, BCL2A1, BCL2L13, BCL3, BCLAF1, BEX3, BHLHE40, BICDL2, BIRC6, BLOC1S4, BLVRB, BMAL1, BNC2, BNIPL, BOD1, BOLA1, BRD2, BRD7, BROX, BST2, BTF3L4, BTG2, BUD31, C12orf75, C14orf119, C1QTNF12, C1R, C1orf52, C5orf15, C6orf62, CALCOCO2, CALD1, CALM2, CALML3, CALML5, CANX, CAPN1, CAPN7, CARD18, CASP14, CAST, CAT, CCDC47, CCDC51, CCDC59, CCDC91, CCL20, CCND1, CCND2, CCNT2, CCSER2, CD164, CD2AP, CD36, CD40, CD44, CD46, CD47, CD58, CD74, CD9, CDC123, CDC42, CDC42EP3, CDC50A, CDC50B, CDK13, CDK4, CDKN2AIP, CEBPD, CENPA, CENPM, CERS2, CERS3, CERT1, CFAP251, CHD7, CHD9, CHMP4A, CHP2, CHPT1, CHST12, CIRBP, CIRSR, CITED2, CKAP2, CKAP4, CKB, CKMT1A, CLCA2, CLCN3, CLDN1, CLDN4, CLDN7, CLEC3A, CLEC7A, CLIC3, CLMB, CLOCK, CLPX, CLUH, CMPK1, COA1, COBL, COL18A1, COL4A5, COMMD1, COMMD6, COMMD7, COMT, COPS5, COPS8, COPS9, COX11, COX20, COX6B1, COX6C, COX7B, COX7C, CPNE3, CREB5, CRELD2, CRIP2, CRYBG3, CRYL1, CRYM, CRYZL1, CST1, CST3, CSTA, CSTPP1, CTNNB1, CTNNBIP1, CTSB, CTSC, CTSH, CTSK, CWC22, CWH43, CXCL10, CXCL14, CXCL9, CXCR4, CYB5A, CYB5R1, CYP3A5, CYP4B1, CYP4F12, CYSLTR1, CYSRT1, DAPP1, DBNL, DCN, DCP1A, DCT, DCXR, DDAH2, DDIT3, DDX17, DDX21, DDX24, DDX3Y, DEFB1, DEFB4A, DEGS1, DEGS2, DENND2B, DERA, DIAPH1, DLK1, DLX2, DLX5, DMKN, DNAJB14, DNAJC10, DNASE2, DNPH1, DOCK7, DONSON, DPYSL2, DSG1, DSG3, DTWD1, DTYMK, DUSP10, DUSP4, DUT, DYNLT1, EBPL, ECH1, EDF1, EEF2, EFHD2, EFNA1, EHMT1, EIF1AX, EIF1AY, EIF2A, EIF2B3, EIF3G, EIF4A2, EIF4G1, EIF5A, ELOVL4, ELP6, EML2, EMP1, EMP2, ENDOD1, EPB41, EPHA2, EPHB6, EPHX2, EPN2, EPS8L1, EPS8L2, EPSTI1, ERF, ERLIN1, ERP29, ERRFI1, ESF1, ETFA, EXOC5, EXOC6B, EXOSC10, EXOSC8, F3, FABP5, FABP7, FAM133B, FAM174A, FAM3C, FARSA, FBXL3, FBXL5, FBXO32, FGF7, FGFBP1, FGFR2, FILIP1L, FKBP4, FLG, FLNA, FLOT1, FMO1, FNBP4, FOSL1, FOSL2, FOXC1, FRA10AC1, FSCN1, FSTL1, FTSJ3, G3BP1, GABARAPL2, GADD45G, GALNT1, GAN, GAPDH, GAPDHS, GBP6, GDE1, GFOD1, GGH, GJB1, GJB2, GJB6, GLTP, GMNN, GNAI2, GOLGA7, GOT2, GPNMB, GPR143, GPR155, GPR157, GPR15LG, GPR87, GPX1, GPX2, GPX3, GRHL2, GRHPR, GSE1, GSK3B, GSTO1, GTF3C1, GTPBP4, GYPC, H3-3B, H4C3, HACD3, HADHA, HADHB, HBEGF, HDGF, HDLBP, HECTD1, HERC2, HES6, HEY1, HIBADH, HIF1A, HIGD2A, HIKESHI, HK1, HLA-A, HLA-B, HLA-C, HLA-DRA, HLA-E, HMGB3, HMGCS2, HMGN5, HNRNPA2B1, HNRNPA3, HNRNPAB, HNRNPC, HNRNPH2, HNRNPH3, HNRNPUL2, HOOK3, HOXA5, HPGD, HPGDS, HSBP1L1, HSD17B1, HSD17B2, HSDL2, HSP90AA1, HSPA1A, HSPA1B, HSPA4L, HSPD1, IBTK, ID2, IDH2, IDS, IER2, IER3, IER5, IFFO2, IFI16, IFI27, IFI27L2, IFI44, IFI44L, IFI6, IFIT1, IFIT2, IFIT3, IFITM3, IFT27, IGF2, IGFBP5, IL18, IL1R2, IL20RB, IL36G, ILK, IMP4, IMPA2, INO80C, IPO5, IPO7, IRAG2, IRF1, IRS2, IRX2, ISG15, ITGA6, ITGB4, ITM2A, ITPR2, IVNS1ABP, JAGN1, JKAMP, JMJD6, JPT1, JTB, KCTD1, KDELR2, KIAA1217, KIF1B, KIFBP, KLC3, KLF3, KLF4, KLF5, KLK1, KLK11, KLK8, KPNA2, KRCC1, KREMEN1, KREMEN2, KRT1, KRT10, KRT13, KRT14, KRT15, KRT16, KRT17, KRT18, KRT19, KRT2, KRT23, KRT31, KRT5, KRT6A, KRT6B, KRT77, KRT8, KRTDAP, KTN1, LAD1, LAMP1, LAPTM4A, LARS1, LDHB, LDLR, LGALS3, LIMA1, LMAN2, LMO7, LPCAT3, LRATD1, LRPAP1, LRRFIP1, LSM14A, LSM6, LSM7, LURAP1L, LY6G6C, LY6K, LYST, LYZ, LZTS1, MACO1, MACROD1, MACROH2A2, MAF, MAL, MANF, MAOA, MAP1B, MAP7D1, MAPKAP1, MAPKAPK2, MARCHF7, MAST4, MBNL1, MBOAT2, MCC, MEST, MFGE8, MFSD1, MFSD11, MFSD2A, MGLL, MGP, MGST2, MGST3, MIA3, MIMS2, MINDY2, MIX23, MLANA, MLEC, MLX, MMAB, MOB1A, MORC3, MORF4L1, MPC1, MRPL14, MRPL20, MRPL52, MRPS26, MRPS30, MSH2, MT-ATP6, MT-CO1, MT-CO3, MT-CYB, MT-ND1, MT-ND3, MT-ND4, MT1E, MT1G, MT1M, MT1X, MT2A, MTCH1, MTERF2, MTX2, MUC15, MUCL1, MX1, MYL12A, MYL12B, MYL6, MYO19, MYO1B, MYO6, MYO9A, MZT1, MZT2B, N4BP1, N4BP2L2, NAE1, NAMPT, NBN, NBPF14, NCK1, NCOA7, NDUFA3, NDUFB1, NDUFB5, NDUFS5, NDUFS6, NELFCD, NFIB, NFKBIA, NFKBIZ, NIN, NME3, NMU, NOP58, NPIPB5, NPM3, NR4A3, NREP, NSD3, NSL1, NSMCE4A, NT5C3B, NUDCD2, NUDT9, NUFIP2, NUP93, NUTF2, NXF1, OAS1, OAT, OAZ2, ORMDL1, OS9, OSER1, OST4, OSTC, OVOL1, PABPN1, PALLD, PARD3, PARP9, PCBP1, PCBP2, PCM1, PCMT1, PCMTD1, PCMTD2, PCNT, PCSK2, PDCD4, PDE4C, PDHA1, PDIA3, PDIA6, PDLIM4, PDZK1IP1, PER1, PERP, PET100, PEX3, PFN1, PGLS, PGRMC1, PGRMC2, PHF3, PHF6, PHPT1, PI3, PIGF, PIGP, PIGX, PIK3C2G, PIN4, PITHD1, PITPNB, PITX2, PKM, PKNOX1, PLAC9, PLAGL1, PLAT, PLIN2, PLK3, PLLP, PLSCR1, PMAIP1, PMEL, PMPCB, PMVK, PNLIPRP3, PNRC2, POLR2L, POSTN, PPA2, PPARA, PPFIA1, PPFIBP1, PPM1B, PPP1R14B, PPP1R14C, PPP1R16A, PPP1R35, PPP3CA, PPP4R3B, PRDM1, PRDX5, PRXL2A, PSEN2, PSIP1, PSMB8, PSMB9, PSMD13, PSME1, PSME2, PSME3IP1, PTGDS, PTGS1, PTPMT1, PTPN12, PTPN13, PTTG1, PUF60, PYDC1, PYGL, PYURF, RAB10, RAB1A, RAB31, RAC2, RAC3, RAD23A, RAD50, RALGAPA1, RALGPS2, RANBP6, RAP1A, RASD1, RASSF6, RASSF9, RBBP7, RBM6, RBMX, RCAN1, RCCD1, RDH11, REEP5, REL, RER1, RGCC, RHEB, RHOBTB3, RHOC, RIF1, RND3, RNF145, RNF39, RNF43, RO60, ROMO1, RPA2, RPL10, RPL10A, RPL11, RPL12, RPL13A, RPL15, RPL17, RPL18, RPL18A, RPL19, RPL21, RPL22, RPL23, RPL23A, RPL24, RPL27, RPL28, RPL29, RPL3, RPL30, RPL32, RPL34, RPL35, RPL35A, RPL36, RPL36A, RPL37, RPL37A, RPL38, RPL39, RPL41, RPL6, RPL7, RPL8, RPLP1, RPLP2, RPP38, RPS10, RPS11, RPS12, RPS15, RPS16, RPS17, RPS19, RPS2, RPS20, RPS21, RPS26, RPS27, RPS28, RPS29, RPS3, RPS4X, RPS4Y1, RPS5, RPS6, RPS6KB2, RPS9, RRAD, RSL1D1, RSRC2, RSRP1, RTN3, RTN4, RUNX3, S100A10, S100A13, S100A2, S100A6, S100A7, S100A7A, S100A8, S100A9, SACK1C, SAR1B, SAT1, SAV1, SBDS, SBNO1, SCAF11, SCAMP1, SCAMP2, SCD, SCEL, SCFD1, SCOC, SCPEP1, SEC61G, SELENOM, SEMA3C, SENP5, SENP6, SEPTIN7, SERINC5, SERPINA12, SERPINB2, SERPINB3, SERTAD2, SERTAD3, SESN1, SET, SETD2, SFN, SGCE, SGK1, SH3BGRL, SH3D19, SHMT1, SHPRH, SIAH1, SINHCAF, SKIC3, SKP1, SLC16A7, SLC24A5, SLC25A11, SLC25A3, SLC25A33, SLC27A3, SLC38A2, SLC4A1AP, SLC4A7, SLC71A1, SLIRP, SMC5, SMDT1, SMIM15, SMIM30, SMIM5, SMIM7, SMPDL3A, SNAP23, SNCA, SNRNP35, SNRPD1, SNRPD3, SNRPF, SNRPG, SNU13, SNX1, SNX21, SNX3, SOCS2, SOD2, SORD, SORT1, SOSTDC1, SOX4, SOX9, SPARCL1, SPCS2, SPECC1, SPINT1, SPRR2A, SPRR2D, SPRR2E, SPTSSB, SQOR, SREBF1, SRGAP3, SRP9, SRPK2, SRSF11, SRSF5, SRSF7, SSBP2, ST3GAL5, STAT1, STIP1, STK25, STK3, STRAP, STT3B, STXBP3, SUB1, SUCNR1, SUDS3, SULT1E1, SULT2B1, SYNE2, SYPL1, TAF10, TAGLN2, TAP1, TAX1BP1, TAX1BP3, TBX3, TCEA3, TCEAL9, TCF4, TCHP, TCN1, TCP1, TCTN3, TECRL, TENM2, TENT5B, TERF1, TEX9, TFAP2C, TGFBR3, THBS2, THOC2, THOC6, TIAM1, TIMM44, TIMMDC1, TIMP3, TINAGL1, TIPARP, TM2D2, TM9SF3, TMA7, TMBIM6, TMED4, TMEM128, TMEM134, TMEM14B, TMEM160, TMEM165, TMEM204, TMEM205, TMEM254, TMEM258, TMEM40, TMEM45A, TMEM59, TMEM68, TMEM9B, TMF1, TMPO, TMSB10, TMSB4X, TNFAIP3, TNFRSF19, TNIP2, TNIP3, TNNT3, TOMM7, TOP1, TP53AIP1, TPD52, TPD52L1, TPT1, TRAM1, TRAPPC2L, TRAPPC6A, TRIM22, TRIM29, TRIM4, TRIM63, TRPM7, TSC22D3, TSN, TSPAN13, TSR2, TTC14, TTC3, TTLL12, TUBA1C, TUBB, TUSC3, TWF1, TXLNA, TXNDC17, TXNIP, TYMP, TYRP1, UBA52, UBAC2, UBE2D2, UBE2F, UBE2G1, UBE2L6, UBE2R2, UBE2S, UBE3A, UBLCP1, UBQLN1, UBR2, UBR5, UCP2, UFC1, UGP2, ULK3, UQCR10, UQCRC2, UQCRH, UQCRQ, USP33, USP34, UTP3, UTRN, VAPB, VAV3, VMP1, VNN1, VPS26A, WAPL, WFDC2, WHAMM, XAF1, XPA, YBX1, YIF1A, YIPF2, YIPF6, YTHDC1, ZBTB11, ZBTB16, ZBTB43, ZC3H12A, ZC3H12C, ZCCHC7, ZDHHC13, ZDHHC3, ZFAND2A, ZFC3H1, ZFP36L1, ZFP36L2, ZFP91, ZFR, ZFTRAF1, ZG16B, ZKSCAN1, ZMYND11, ZNF138, ZNF165, ZNF431, ZNF524, ZNF638, ZNF770, ZNF91, ZNHIT1, ZRANB2

Column: NIHMS1516330-supplement-8.xlsx-FvP_-_granular-Unnamed_0
Caption: anatomic sites, utilizing differential gene expression analysis (Figure 5; Experimental Procedures; Tables S5 and **S6**)
Genes (502): ABHD17B, ACTG1, ADK, AFDN, AGTRAP, AHCYL1, AHNAK, AIF1L, AIG1, AK1, AKR1B10, ALDH3B2, ALDOA, ANKRD22, APOL6, APPL2, ARF6, ARHGAP29, ARID5B, ARRDC4, ASAH1, ATF4, ATP5F1D, ATP5ME, ATP6V1F, ATP6V1G1, B2M, B3GNT2, BBLN, BCAP31, BCL2A1, BEX3, BHLHE40, BMP4, BMP7, BNIP3L, BTG1, BTG2, BZW1, C19orf33, C5orf46, CALML3, CALML5, CAMK2G, CARD18, CARHSP1, CASP14, CAST, CCL27, CCSER2, CD24, CD36, CD68, CD74, CDKN1A, CDV3, CEBPA, CEBPB, CEBPD, CENPM, CERS4, CFAP251, CFL1, CFLAR, CHCHD7, CHI3L1, CHIC2, CHMP2B, CHMP4C, CISD1, CITED2, CLN8, CLTB, CMC1, CORO1A, COXFA4, COXFA4L2, COXFA4L3, CPA4, CRABP2, CREG1, CSNK1E, CST3, CST6, CSTB, CTNNBIP1, CTSD, CTSH, CTSV, CUL3, CUX1, CYB561A3, CYB5A, DAAM1, DBI, DCN, DDA1, DDIT3, DDX10, DDX5, DEFB4A, DENND2C, DHRS1, DHX15, DHX29, DIO2, DOK4, DSC1, DSC2, DSG1, DSP, DUOXA1, DUSP1, DUSP14, DYNC1I2, DYNLRB1, ECM1, EIF1, EIF1AY, EIF4A3, EIF5, EIF5B, EIF6, ELOC, ENO1, ENSA, EPS8L1, FABP5, FABP7, FAM25A, FARP1, FKBP8, FOXO3, FXYD3, GABARAPL2, GAN, GAPDH, GATB, GGH, GJB2, GJB6, GLRX, GM2A, GNAI3, GOLGA3, GOLGA7, GPR15LG, GPT2, GPX3, GRHL3, GTF2F2, H2AJ, H3-3B, H4C3, HBEGF, HCAR2, HDDC2, HECTD1, HERC6, HEXB, HLA-A, HLA-B, HLA-C, HLA-DRA, HLA-E, HMOX1, HNRNPA3, HPGD, HRAS, HSBP1L1, HSP90AB1, HSPA1A, HSPA1B, HSPA8, HSPB1, ID1, ID4, IER3, IFFO2, IFI27, IFI30, IFI44, IFI6, IFITM3, IFRD1, IGFBP6, IGFBP7, IL18, IL1R2, IL1RN, IL20RB, IL36G, IRF7, ISG15, ITGB1, ITM2B, ITPRID2, JMJD1C, JUNB, JUND, JUP, KCNK6, KCNK7, KCTD5, KIF5B, KLF6, KLK10, KLK5, KLK7, KPLCE, KRT1, KRT10, KRT13, KRT14, KRT15, KRT16, KRT17, KRT18, KRT2, KRT23, KRT5, KRT6A, KRT6C, KRT77, KRT8, KRT9, LAMP1, LARP1, LCE1C, LDHA, LENG1, LGALS3, LGALS7, LGALS7B, LIMCH1, LMNA, LNPEP, LPCAT2, LRG1, LTBP3, LY6D, LYNX1, LYPD3, LYPLA1, MAB21L4, MACO1, MAFB, MAOA, MAP1LC3A, MAP1LC3B, MAP2K3, MAP3K8, MAP7, MAP7D1, MARCHF7, MBP, MCUR1, MICU1, MIDEAS, MIEN1, MIF, MITF, MLANA, MMADHC, MRPL52, MRPS21, MT-CO2, MT-ND3, MTHFD2L, MVD, MX1, MYCBP2, MYO1B, MYO6, NAA10, NAMPT, NANS, NAPA, NDFIP2, NDUFA12, NDUFA6, NDUFB1, NDUFC1, NDUFS4, NECTIN4, NFKBIZ, NMI, NOP56, NRDC, NT5C3A, NUDT4, NUDT8, NUFIP2, OAS1, OAS3, ORMDL1, ORMDL2, OSBPL1A, OSER1, OVOL1, P4HB, PA2G4, PABPC1, PAIP2, PARP9, PCF11, PCGF5, PCMTD1, PDAP1, PDZK1IP1, PELI1, PERP, PGAM1, PGK1, PGRMC2, PHF11, PHF5A, PHLDA1, PHLDA2, PIM3, PITX2, PKM, PKP1, PKP3, PLIN3, PLK3, PMEL, PNLIPRP3, PNRC2, POLR2K, POLR2L, POMP, PPDPF, PPIA, PPIF, PPP1R15B, PRDM1, PRDX2, PRDX5, PRDX6, PRELID3B, PSAP, PSMD7, PXMP4, PYCARD, QPCT, RAB25, RAB31, RAB5A, RAC1, RAF1, RALGPS2, RB1CC1, REEP3, RGS10, RHCG, RLF, RMND5A, RNASEH2C, RND3, RNF126, RNH1, RPL22L1, RPL28, RPL29, RPL35, RPL36, RPL37, RPL37A, RPL39, RPLP0, RPLP1, RPLP2, RPS11, RPS16, RPS19, RPS21, RPS27, RPS28, RPS29, RPS4Y1, RYBP, S100A11, S100A14, S100A16, S100A2, S100A6, S100A7, S100A7A, S100A8, S100A9, SACK1D, SBDS, SCAPER, SDCBP2, SEC61B, SEC62, SELENOW, SENP5, SEPTIN10, SERINC3, SERPINA12, SERPINB13, SERPINB2, SERPINB4, SERPINB5, SERPINB7, SERPINB8, SFN, SH3BGRL3, SHMT1, SLC16A10, SLIRP, SLURP1, SMIM14, SMPD1, SMS, SNAP29, SOCS3, SORD, SPATS2L, SPIN1, SPINK5, SPRR1B, SPRR2A, SPRR2D, SPSB3, SREK1IP1, SRSF5, STAM, STAT3, STK17A, STK24, STK4, STXBP2, STXBP6, SVIP, SYTL1, TACSTD2, TCEAL9, TEAD1, TECR, TGM1, TIAM1, TIMM13, TJP1, TJP2, TMA7, TMEM154, TMEM40, TMEM41B, TMEM45A, TMEM54, TMEM79, TMOD3, TMSB10, TNFSF10, TOB1, TOLLIP, TOMM7, TPD52L1, TPI1, TPPP3, TPRG1, TRAF4, TRIM29, TRIM7, TRIP12, TSC22D2, TSPO, TUBA1C, TUBB2A, TXNRD1, TYMP, UBB, UBE2B, UBE2D3, UBE2H, UBE2K, UBE2R2, UBL3, UCHL3, UGCG, UGP2, UQCC5, UQCRFS1, WASL, WDR26, WDR45, WDR45B, WIPI2, WWTR1, YIPF2, YTHDC1, YWHAZ, ZBED6, ZBTB7B, ZFAND6, ZFP36L1, ZNF385A, ZNF91, ZRANB1

Column: NIHMS1516330-supplement-8.xlsx-SvT_-_WNT1-Unnamed_0
Caption: anatomic sites, utilizing differential gene expression analysis (Figure 5; Experimental Procedures; Tables S5 and **S6**)
Genes (1311): AACS, ABCC5, ABCE1, ABHD17B, ABHD3, ABLIM1, ABR, ABRACL, ACER3, ACOT7, ACP5, ACTB, ADAMTS1, ADGRL3, ADIPOR1, ADM, ADNP, ADRB2, AEBP1, AFDN, AFF4, AGR3, AHDC1, AKAP1, AKAP12, AKAP17A, AKIRIN2, AKR1C2, AKR1C3, ALDH3A1, ALKBH5, ALX1, AMD1, ANAPC11, ANKRD35, ANXA1, ANXA11, ANXA2, ANXA6, AP1M2, AP2S1, APOD, APOE, AQP3, AREG, ARF6, ARHGAP12, ARHGDIA, ARHGDIB, ARHGEF10, ARHGEF12, ARHGEF26, ARHGEF4, ARID5B, ARIH1, ARL2BP, ARL3, ARL4A, ARL4D, ARL5B, ARL6IP1, ARL6IP6, ARPC3, ARRDC3, ASPH, ASXL1, ATAD1, ATF1, ATF3, ATF4, ATG2A, ATL2, ATOX1, ATP1A1, ATP1B1, ATP1B3, ATP5F1E, ATP5MC3, ATP5ME, ATP5MF, ATP5MG, ATP5MJ, ATP5MK, ATP5PF, ATP6V0A1, ATP6V0E1, ATXN7L3B, AURKA, AURKAIP1, AVPI1, B3GNT2, B3GNT5, BAG3, BAIAP2, BAMBI, BANF1, BARX2, BAX, BAZ1A, BBC3, BCAM, BCAP29, BCL6, BCL7B, BEX2, BGN, BHLHE41, BIRC3, BLCAP, BLOC1S2, BMAL1, BMP4, BMP7, BMPR2, BRD10, BRD2, BRI3, BSG, BTG1, BTG2, BTG3, BUB3, BUD23, C12orf57, C12orf75, C19orf53, C1QTNF12, C1R, C1S, C1orf52, C4orf46, C6orf62, CACUL1, CALCOCO1, CALM1, CALM2, CALML5, CALU, CAMLG, CAPN1, CAPN3, CAPNS2, CAPZB, CARS1, CAVIN2, CAVIN3, CBR1, CBX4, CCDC28A, CCDC59, CCDC82, CCN1, CCN2, CCNB1IP1, CCND3, CCNG1, CCNG2, CCNI, CCNL1, CCSAP, CCZ1, CD164, CD40, CD55, CD59, CD82, CDC20, CDC42, CDC42BPB, CDC42EP4, CDH13, CDK2, CDK2AP2, CDKN1A, CDKN2AIP, CDKN2D, CDV3, CEBPB, CEBPD, CENPL, CES2, CFAP20, CFAP251, CFAP97, CHCHD1, CHCHD10, CHD1, CHD3, CHIC2, CHMP1B, CHMP2A, CHMP4A, CHMP4C, CHP1, CHPT1, CIAO2B, CIART, CIRBP, CIRSR, CISD1, CITED2, CKAP4, CKB, CKMT1B, CKS2, CLCA4, CLDND1, CLEC2B, CLIP1, CLK1, CLN8, CLP1, CLSTN1, CLTB, CNN3, CNOT12, CNPY2, COL17A1, COL18A1, COMMD5, COMMD6, COMMD7, COMT, COPS9, COQ10B, CORO1C, COX17, COX5A, COX6A1, COX6C, COX7A2, COX7A2L, COX7B, COX7C, COX8A, COXFA4, CPEB4, CREBZF, CRIM1, CRIP2, CRYAB, CSDE1, CSNK1E, CSPP1, CSRNP1, CST6, CSTA, CSTB, CTBP2, CTNNBIP1, CTSL, CTSS, CWC15, CXADR, CXCL14, CXXC1, CYBRD1, CYP1B1, CYP27A1, CZIB, DAAM1, DBI, DCP1A, DCT, DCXR, DDB1, DDIT3, DDIT4, DDOST, DDX5, DDX50, DEDD2, DEFB1, DEK, DENND2C, DGKH, DHX9, DIPK2A, DLK1, DMAC1, DMD, DMKN, DNAJA1, DNAJA2, DNAJB1, DNAJB4, DNAJB9, DNAJC15, DNAJC8, DONSON, DPH6, DPM3, DPP6, DRAP1, DSC2, DSP, DST, DTWD1, DUSP1, DUSP10, DUSP4, DUSP5, DUSP6, DYNC1I2, DYNC1LI2, DYNC2I2, DYNLT1, DYNLT3, EAPP, ECI2, EDF1, EDN2, EDN3, EEF1A1, EEF1AKMT2, EEF2, EFEMP1, EFNA1, EFNA3, EFNA5, EGLN1, EGR1, EGR2, EGR3, EHD1, EIF1, EIF2S2, EIF3D, EIF3G, EIF3H, EIF3L, EIF3M, EIF4A1, EIF4A2, EIF4B, EIF4G2, EIF4H, ELF3, ELOA, ELOB, EMC10, EML3, EML4, EMP1, EMP3, EMX2, ENDOD1, ENO1, ENOPH1, ENSA, EPHA2, EPHB6, EPS8L2, ERBB2, ERF, ERGIC3, ERRFI1, ETFDH, ETV5, EVA1C, EWSR1, EXOSC1, EZR, F2R, F2RL1, FABP5, FADD, FAM114A1, FAM133B, FAM13A, FAM174A, FARP1, FARP2, FAU, FBL, FBXO27, FBXO32, FBXO33, FBXO5, FBXO7, FDFT1, FGFR1, FGFR1OP2, FGFR3, FGL2, FILIP1L, FKBP14, FKBP5, FKBP9, FKBPL, FMN1, FOS, FOSB, FOSL1, FOSL2, FOXO3, FOXP1, FRAT2, FRZB, FSCN1, FTL, FUS, FXYD3, FXYD6, GADD45A, GADD45B, GADD45G, GADD45GIP1, GAPDH, GAS2L1, GAS6, GATA3, GATM, GBP2, GEM, GFOD1, GJB6, GLA, GLRX, GLUL, GMNN, GMPR, GNA15, GNAI1, GNAL, GOLGB1, GOLIM4, GOT1, GPC1, GPSM2, GRB7, GRN, GSKIP, GSN, GSTM3, GSTM4, GSTO2, GSTP1, GTF2A1, GTF2B, GTF2H5, GTF2I, GTPBP4, GTPBP6, H1-0, H1-10, H2AC6, H2AX, H2AZ1, H2BC11, H3-3A, H3-3B, HACD3, HAPSTR1, HBEGF, HBP1, HDAC1, HDAC5, HDDC2, HEBP2, HECA, HELZ, HERPUD1, HES1, HEXIM1, HEY1, HIC2, HINT1, HLA-B, HLA-DQB1, HLA-E, HMG20B, HMGA1, HMGB1, HMGB2, HMGCS1, HNMT, HNRNPA0, HNRNPA1, HNRNPA3, HNRNPD, HNRNPDL, HNRNPH1, HNRNPH3, HNRNPL, HNRNPU, HOXA5, HOXA7, HOXA9, HOXC10, HOXC9, HSBP1, HSF2, HSP90AA1, HSPA1A, HSPA2, HSPA5, HSPA6, HSPA8, HSPB1, HSPB8, HSPE1, ID1, ID2, ID3, ID4, IDI1, IDS, IER2, IER3, IER5, IER5L, IFFO2, IFI16, IFI27, IFI27L2, IFNGR1, IFRD1, IGFBP4, IGFBP7, IK, IL17RE, IL20, IL20RB, IMPDH2, ING1, ING2, INSIG1, INSR, INTS6, IP6K2, IPMK, IQGAP1, IRF1, IRF3, IRS2, IRX3, ISG20L2, ISOC1, ISOC2, ITGA2, ITM2B, ITPRIP, IVL, IVNS1ABP, JADE1, JMJD1C, JMJD6, JUN, JUNB, KDELR1, KDM6B, KHDRBS1, KIN, KLC3, KLF10, KLF11, KLF13, KLF4, KLF5, KLF6, KLF9, KLHDC8B, KLHL24, KPNA2, KRAS, KRT10, KRT14, KRT16, KRT17, KRT18, KRT19, KRT31, KRT6A, KRT6B, KRT8, KRTCAP2, KRTDAP, KTN1, LAMA3, LAMB3, LAMB4, LAMP2, LAPTM4A, LARGE2, LASP1, LBH, LCN2, LDHA, LDLR, LETMD1, LGALS1, LGALS3, LGALS7B, LIN7C, LMCD1, LMNA, LMO1, LMO4, LONRF1, LRATD1, LRATD2, LRIF1, LRIG3, LRPPRC, LRRC1, LRRFIP1, LSM2, LSM3, LSM5, LSP1, LTBP4, LUM, LUZP1, LY6D, LY6E, LY6G6C, LY86, MAFB, MAFF, MAGEF1, MAOA, MAP1LC3B, MAP2K2, MAP3K8, MAP4, MAP7D1, MARCKS, MARCKSL1, MASTL, MAZ, MBOAT2, MCL1, MED26, MED30, MEPCE, METAP1, MFGE8, MFSD2A, MGAT1, MGP, MICOS10, MID1IP1, MIDEAS, MIER1, MIMS1, MKKS, MLANA, MLF1, MOB4, MOXD1, MPC2, MRFAP1, MRPL14, MRPL20, MRPL21, MRPL27, MRPL34, MRPL36, MRPL40, MRPL41, MRPL48, MRPL51, MRPL52, MRPL54, MRPL57, MRPS14, MRPS18A, MRPS21, MRPS31, MRPS34, MRPS6, MSH6, MSMO1, MT-ATP6, MT-CO1, MT-CO3, MT-ND1, MT-ND3, MT-ND6, MT1E, MT1M, MT1X, MT2A, MTERF4, MTHFD1, MTLN, MTSS1, MTUS1, MXI1, MXRA5, MYADM, MYC, MYCBP2, MYL12A, MYL12B, MYL6, MYL9, MYLIP, MYNN, N4BP2L2, NABP1, NACA, NAF1, NAMPT, NARF, NASP, NDRG2, NDUFA1, NDUFA12, NDUFA13, NDUFA2, NDUFA3, NDUFA6, NDUFAF3, NDUFB1, NDUFB2, NDUFB3, NDUFB4, NDUFB6, NDUFB7, NDUFB8, NDUFC1, NDUFC2, NDUFS2, NDUFS5, NDUFS6, NDUFV2, NECTIN2, NEDD9, NEK2, NENF, NET1, NEU1, NFE2L2, NFIA, NFIB, NFIX, NFKBIA, NFKBID, NFKBIZ, NICOL1, NIFK, NIPSNAP2, NKRF, NME1, NOP10, NOP53, NOTCH3, NPC2, NPM1, NR1D1, NR4A1, NR4A2, NR4A3, NRG1, NSG1, NSMCE1, NTAN1, NUAK1, NUCKS1, NUDT4, NUPR1, NUSAP1, NXF1, NXT1, OAT, OAZ2, OGFRL1, ORMDL2, OSBP, OSER1, OST4, OVOL1, P3H2, PA2G4, PABPC1, PABPN1, PACSIN2, PAK2, PALLD, PALMD, PARD6G, PBDC1, PCBP2, PCDH7, PCF11, PCMTD1, PCMTD2, PCNP, PCYT1A, PDK4, PDLIM4, PDPK1, PDXK, PEBP1, PEG10, PELI1, PER1, PER2, PERP, PET100, PFDN5, PFDN6, PFKM, PFN1, PGAM1, PHACTR2, PHF13, PHF23, PHLDA3, PHYHIP, PIAS2, PIGP, PIK3IP1, PIK3R1, PIM1, PIM2, PIM3, PINX1, PIP4P2, PIP5K1A, PKN2, PLAC9, PLEKHA3, PLEKHB2, PLEKHF2, PLEKHH3, PLIN2, PLK2, PLK3, PLLP, PLOD3, PLS3, PMAIP1, PNMA1, PNP, PNPLA2, PNPLA8, PNRC1, POLR1H, POLR2L, POP4, POSTN, POU2F2, PPIA, PPM1D, PPP1CC, PPP1R10, PPP1R14C, PPP1R15A, PPP1R15B, PPP1R1C, PPTC7, PRCC, PRKAR2A, PRKD2, PRKX, PRR7, PRSS22, PRSS8, PSMA4, PSMA7, PSMB1, PSMB3, PSMD6, PSMD7, PSMG2, PTBP1, PTGDS, PTGER4, PTHLH, PTOV1, PTP4A1, PTPMT1, PTPN6, PTPRZ1, PTRH1, PYGB, RAB21, RAB2A, RAB3D, RAB5A, RAC3, RACK1, RAD9A, RAF1, RALBP1, RAMAC, RAMP1, RAN, RAP2B, RARRES2, RARS1, RASAL2, RASD1, RBBP6, RBBP8, RBM3, RBM7, RBM8A, RBP7, RBX1, RCAN1, RCC1, RDX, REL, RER1, RERE, RERG, RETSAT, REX1BD, RGCC, RGMB, RGS16, RGS2, RHBDD2, RHOB, RHOBTB3, RIC3, RIPK2, RIPK4, RLF, RNASEH2B, RNASEK, RND3, RNF11, RNF115, RNF139, RNF145, RNF187, RNF24, RNF7, RNMT, RNPS1, ROMO1, RPA2, RPA3, RPL10, RPL10A, RPL12, RPL13, RPL15, RPL17, RPL18, RPL18A, RPL22, RPL23, RPL23A, RPL24, RPL26, RPL27, RPL28, RPL29, RPL3, RPL30, RPL31, RPL34, RPL35, RPL35A, RPL36, RPL36A, RPL37, RPL37A, RPL38, RPL39, RPL4, RPL41, RPL7, RPL8, RPL9, RPLP0, RPLP1, RPLP2, RPN1, RPP25, RPS11, RPS12, RPS13, RPS14, RPS15A, RPS17, RPS18, RPS19, RPS19BP1, RPS2, RPS20, RPS21, RPS23, RPS24, RPS25, RPS26, RPS27, RPS27L, RPS28, RPS29, RPS3, RPS3A, RPS4X, RPS4Y1, RPS5, RPS6, RPS9, RPSA, RRP1, RSL1D1, RSRP1, RTL8C, RTN3, RTRAF, RUNX1, RYK, S100A1, S100A10, S100A11, S100A14, S100A16, S100A2, S100A6, S100A7, S100A8, S100A9, S1PR5, SAFB, SAP18, SAT1, SBDS, SBSN, SCML1, SCNM1, SCRG1, SDC1, SDC2, SDE2, SEC61B, SEC62, SELENOK, SELENOP, SELENOW, SEMA4A, SEMA5A, SEPTIN7, SEPTIN9, SERF2, SERPINB2, SERPINB7, SERPINF1, SERTAD1, SERTAD3, SF3A2, SFN, SFPQ, SFT2D2, SGK1, SH3BGRL3, SH3GLB2, SH3YL1, SHMT1, SHMT2, SIAH1, SIAH2, SIRT1, SIVA1, SKIL, SLC1A4, SLC1A5, SLC1A6, SLC25A25, SLC25A26, SLC25A33, SLC25A36, SLC25A5, SLC25A6, SLC38A2, SLC3A2, SLC40A1, SLC43A3, SLC44A1, SLC4A7, SLC71A2, SLC7A8, SLCO3A1, SLIRP, SLPI, SMARCD1, SMCO4, SMDT1, SMIM30, SMOC2, SMURF2, SNAI1, SNAI2, SNAPIN, SNCA, SNRPD2, SNRPE, SNRPF, SNRPG, SNU13, SOCS3, SOCS6, SOD1, SON, SOX15, SOX4, SPATC1L, SPATS2L, SPEN, SPPL3, SPRED1, SPRR1B, SPRY1, SPTSSA, SPTSSB, SRP14, SRPK2, SRPRB, SRSF2, SRSF3, SRSF6, SSB, SSBP1, SSBP3, SSR2, ST3GAL4, STAU1, STEAP4, STK17A, STMN1, STMN3, STX3, STXBP6, SUCLG1, SUMO2, SUN2, SVIL, SYNGR2, SYT8, TANC1, TAX1BP1, TBC1D4, TBCA, TBCC, TBPL1, TBX3, TCEAL2, TCEAL4, TCF25, TENT5A, TENT5B, TENT5C, TERF2IP, TFAP2A, TFAP2C, TFB2M, TFCP2L1, TGFB1, TGIF1, THBS2, THOC6, THRAP3, THUMPD1, TIMM50, TIMM8B, TIMP3, TINAGL1, TIPARP, TKT, TLE1, TLE3, TLE4, TLE5, TLK1, TLN1, TMA7, TMBIM1, TMBIM6, TMEM123, TMEM126A, TMEM128, TMEM154, TMEM204, TMEM205, TMEM230, TMEM258, TMEM263, TMEM45A, TMEM50A, TMEM9B, TMPO, TNF, TNFAIP3, TNFRSF12A, TNFRSF19, TNFRSF1A, TNFSF10, TNS4, TOB1, TOB2, TOMM7, TOP1MT, TPM4, TPPP3, TPT1, TRAFD1, TRAK2, TRAPPC1, TRIB1, TRIM26, TRIM29, TRIM47, TRIM7, TRIP10, TRIP6, TRPM4, TSC22D1, TSC22D2, TSC22D3, TSC22D4, TSHZ2, TSPAN13, TSPO, TSPYL2, TSTD1, TTC14, TUFM, TUSC1, TXNDC17, TXNIP, TYRP1, U2AF1, UAP1, UBA52, UBB, UBC, UBE2Q2, UBE2S, UBL3, UBL5, UGDH, UGP2, ULK3, UPP1, UQCC2, UQCR10, UQCR11, UQCRB, UQCRFS1, UQCRH, UQCRQ, USE1, USF2, USP16, USP8, VAMP8, VASP, VDAC1, VDR, VIM, VKORC1, VPS35, VPS36, VPS37B, WAC, WDR26, WDR45B, WDR83OS, WEE1, WFDC2, WIF1, WNK1, YBX1, YBX3, YIF1A, YME1L1, YTHDF2, YWHAB, ZBED1, ZBTB16, ZBTB21, ZBTB38, ZBTB7A, ZBTB7B, ZC3H12A, ZC3H12C, ZC3H15, ZCCHC10, ZCCHC17, ZDHHC13, ZFAND1, ZFAND5, ZFP36, ZFP36L2, ZMYM5, ZMYND8, ZNF143, ZNF146, ZNF165, ZNF281, ZNF296, ZNF33A, ZNF385A, ZNF430, ZNF503, ZNF57, ZNF574, ZNF622, ZNF706, ZNF791, ZNG1E, ZRANB2
